Paper: PMC6120279
Source: Rummagene, which extracts columns of genes from supplementary tables. Genes are given as human symbols even where the study used another organism, and not in the table's order.

Column: JIR2018-9671919.nxml--Gene
Caption: (iNOS). Glyceraldehyde 3-phosphate dehydrogenase (GAPDH) or 18S was used as a housekeeping gene (see **Table 1**)  Primer sequences for real-time reverse transcription polymerase chain reactionForward18SArg1CD45CD68ELANEGAPDHHO-1iNOSMMP9NOX1PDGFbSOD2TGFβTRX1
Genes (8): GAPDH, CD68, PTPRC, NOX1, MMP9, ELANE, HMOX1, SOD2
